Paper: PMC5320952
Gene lists read by software from the paper's tables and supplementary files (Rummagene). Names were converted to human gene symbols, whatever the organism studied; row order is not kept.

Column: v1.xml-Table_1-Unnamed_1
Genes (28): ADO, BMAL1, CERS5, COL21A1, CSNK1G3, CYP2C19, DOT1L, DPEP1, HOXA3, HRCT1, IGFBP3, INSR, KCNJ11, MYH6, NOS3, NPR1, PABPC4, PHF19, PHIP, PRDM16, PTPMT1, RGL3, SLC22A7, SULT1C3, SVEP1, TBX2, TNRC6A, ZNRF3
